Paper: PMC11794111
Source: Rummagene, which extracts columns of genes from supplementary tables. Genes are given as human symbols even where the study used another organism, and not in the table's order.

Column: Table1.docx-1-Receptors
Genes (5): CD163, CD200, CD209, CSF1, IRF4
